Source: Rummagene, which extracts columns of genes from supplementary tables. Genes are given as human symbols even where the study used another organism, and not in the table's order.

Genes (183): ABCC1, ABHD12, ABHD2, ADORA3, AHNAK, AJUBA, ANGPT1, ANGPTL2, ANXA5, AP3B1, APOE, ATP2B4, B2M, B4GALT1, BACH2, BATF, BAX, BCR, BMPR2, BTK, C1GALT1, CAPG, CAPN2, CASP3, CASP6, CBLB, CCR1, CCR5, CD180, CD200R1, CD274, CD34, CD44, CD47, CD55, CD63, CD74, CD9, CD93, CDKN1A, CLIP1, CNR2, CSF1, CSF2RB, CTSE, DEK, EGFL7, ETS1, F13A1, FCER1G, FCGR2A, FCGR2B, FGFR1, FOXO1, FOXO3, FURIN, GALNT1, GATA2, GFI1, GNA12, GNAI3, GP1BA, GPR132, GRN, GSN, HDAC7, HDAC9, HDC, HLA-A, HRH2, ICAM1, IER3, IFI16, IFNAR1, IL12RB2, IL15, IL18R1, IL18RAP, IL2RG, IL4R, IL6, IL6ST, IMPDH1, IRAK4, IRF1, ITGA2, ITGA4, ITGA5, ITGB7, ITPKB, LAG3, LAT2, LCP2, LGALS8, LILRB4, LMNA, LRP5, MAP3K8, NCF4, NCKAP1L, NET1, NFE2L2, NLRC3, NLRC4, NOTCH1, NPM1, NQO1, PAK1, PDGFB, PDGFRB, PIK3R1, PIK3R2, PILRA, PIP5K1C, PLA2G5, PLAU, PLXND1, PRKAA1, PRKCA, PRKCB, PRKCD, PRKCE, PRKCQ, PRNP, PSMB10, PSMB8, PTGS2, RAC2, RAP2A, RAP2B, RASGRP4, REL, RGS18, RHOB, RIGI, RUNX3, S100A4, S100A9, S1PR1, SATB1, SBNO2, SELL, SEMA4D, SGPL1, SH2D3C, SHPK, SIGIRR, SIPA1, SIRPA, SIX1, SIX4, SLAMF1, SLC35C1, SMAD3, SMO, SOCS1, STAT1, STAT2, SUN2, SYNE2, TAPBP, TAX1BP1, TBC1D10C, TFAM, TGFBR2, THRA, TIE1, TIRAP, TNF, TNFRSF1A, TNFSF14, TNFSF8, TP53INP1, TPH1, TPST2, TREX1, TRPV2, TXN, VAV3, VTI1B, ZBP1, ZBTB16, ZNF521
Column: srep34957-s2.xls-Suppl_Table_S2-Unnamed_1
Caption: Supplementary Information

Paper: PMC5054523
